Paper: PMC10950784 (part 3 of 4)
Source: Rummagene, which extracts columns of genes from supplementary tables. Genes are given as human symbols even where the study used another organism, and not in the table's order.

Column: 43587_2024_575_MOESM3_ESM.xlsx-DDR-Sen_D6-Genes
Genes (636): TUBB6, KHSRP, UBB, COL14A1, SLC1A5, SERPINF1, VTA1, COL5A2, SEPTIN9, OS9, AK2, ADD1, CTSC, MMP14, NOMO3, EMILIN1, EHD1, FKBP1A, ITM2B, HSP90B1, CAMK2G, DOCK11, OAF, NES, RPL14, CDC37, KLF4, NEDD1, YBX1, RAB38, EREG, SRRT, WDR1, CCT4, GOLGB1, NID2, HNRNPD, GPI, F3, THBS1, LAMB2, RAD23B, CSE1L, MAN2B1, CTSZ, ATOX1, TUFM, COL1A1, DAG1, LAP3, PPIB, RPL8, STC1, EIF4EBP1, PPP1R14B, SNRNP200, HNRNPK, ITGA3, ELAVL1, NRP1, MYH14, PON2, ADAM10, TOR1AIP1, G3BP1, COPE, MAPRE1, PRSS23, RANBP1, HEXB, EHBP1, CD99, HNRNPH3, PDLIM5, HSPD1, APP, YWHAZ, RPS6, TNFRSF10C, PANK2, CCT5, HSPE1, NONO, AREG, PHGDH, COL6A1, LMAN1, TCP1, FKBP9, RPS2, MANF, LTBP2, URB1, COTL1, PDIA6, GTF2F2, A2M, DARS2, PXDN, ITGA2, CDC34, MMP2, COLGALT1, MMP10, SDC2, HNRNPU, LMNB1, FYN, ANPEP, MRTO4, CPOX, GAA, PRPS2, QPRT, MYH10, SOD3, RAN, PRMT1, UBE2D3, SEC13, CSRP2, AKAP12, RPL19, LOXL2, EPB41L3, HSPB1, UGDH, FBLN5, TXNDC17, TOP1, TTYH3, KIF5B, GTF3C5, YEATS4, RPL24, VASP, PRNP, RDX, LTBP1, DOCK10, HSP90AB1, NUCLEOLIN, LOX, HNRNPA2B1, NAGLU, RPL23A, MVD, SPIN1, PRPF19, UBC, MMP1, SNX9, KRT17, COL18A1, CXCL12, RHOC, SEPTIN7, LSM3, HNRNPDL, MFAP4, API5, PCBP2, FTSJ3, CORO1C, CKAP4, PAFAH2, ZNF207, SH3GL1, RPS7, GSPT1, PFN1, CST1, NCOA5, SDF4, ATIC, VAT1, RRBP1, NEDD8, S100A6, RB1, SART1, PHB1, PPP1CA, CALR, PTGES3, RPE, RPL10A, RBM3, FERMT2, COL5A1, RACGAP1, KIAA1671, RBM7, TUBA1A, PPP1CB, TPM1, ARPC5, PRDX1, NUDC, GLO1, OPTN, CAMK2B, PSMD6, TRAP1, RPS3A, RNPS1, PAM, SERPINH1, GSN, KPNB1, ECD, TUBB4B, SMS, ILF3, NID1, PTMS, FBLN1, CD59, ACOT7, TRHDE, STMN1, BAX, GDF15, FLNB, RPL36A, PSAP, PTBP1, EIF3A, NAA25, SMARCA4, AEBP1, DUT, SPOCK1, DPP4, DPP7, EIF4H, VCL, VAMP3, RBMX, PLIN3, ABCC1, EGFR, MXRA5, HNRNPAB, IGFBP7, ICAM5, RRM2B, SPARC, FKBP10, MYL12A, STAT1, TAGLN2, SERPING1, ANP32B, PDIA3, DSTN, CAND2, CNN2, IL6ST, RPL12, EIF3C, FABP3, CBX3, GOLM1, SUMO2, JUP, FBXL18, SLC33A1, BASP1, XPO1, CDS2, ACAP2, POTEE, RBBP4, CD81, TUBA1B, SMTN, DYNC1LI2, FABP5, UBE2N, PEBP1, RPS27A, LARP7, FRYL, NUP155, HSPA2, MAN2B2, TGFBI, PA2G4, ACTR2, UTRN, SUMF2, NPM1, PSMA4, ICAM1, ENO1, NUCB2, KIF1A, MSN, BCL2L13, AIMP1, PCNA, DSP, ATP6AP2, DDB1, LRRC59, MAT2A, NME1, SET, PFDN2, BSG, ATP2B4, GM2A, HMGN2, CLUH, GPX1, SCRN1, IMPDH2, SH3BP4, VPS39, TYMS, TNC, LAMA4, EPB41L2, FSCN1, FHL2, CD44, CDV3, PHPT1, MAP1B, RAB6A, NNMT, PPIP5K2, GNS, ADH5, COL12A1, P4HA1, PPAT, CCT3, NACA, SYNCRIP, SHCBP1, RPL5, UCHL1, TUBA1C, PYGB, CTSD, HMGB1, ACTN1, PLXNB2, PRDX5, MYH9, ENPP2, PTGS2, SDCBP, IGFBP3, NUCB1, DDX1, CYB5R3, IPO5, TPM3, C1R, FDPS, PDLIM7, MLLT1, TKT, CTPS1, RAB5B, PLOD1, RRP7A, CPTP, ACTB, DHFR, SRP72, CCT8, NR3C1, RUVBL2, ITGB1, CSF1, SERPINE1, DDAH1, S100A10, PTPN13, LAMC1, SERPINB2, PKM, CPQ, BMS1, HDGF, COL4A1, FUS, PAICS, ACTG1, HNRNPA1, NUP93, ACTR3, EIF4G2, RAP1B, SMPD1, DYNC1H1, TUBB2A, MMP19, RUVBL1, FAS, IGFBP4, SH3BGRL3, AP2A1, SORBS3, CDK1, NRG1, LMNB2, RPL23, TBXAS1, PLEC, FLNC, SFPQ, MT2A, PPFIBP1, UBA52, TIMP1, TFRC, FBN1, AKR1C1, COL4A2, PTPRK, PSMA3, APOD, DBI, ALYREF, UPF2, S100A11, MYDGF, PRKAR1A, HMGB3, IPO9, LASP1, SDC4, COMT, HSPA9, RPSA, PRDX4, LIMA1, COL15A1, TLN1, CSPG4, FSTL1, PCOLCE, PSMA7, COMP, FUBP1, ITGAV, RPLP0, EIF2S1, RPS8, MATR3, GAS6, CSTF2T, PDCD5, ALCAM, PDLIM1, SLC3A2, ALDH1B1, NPC2, TPP1, ACO1, UBE2V2, PPP1CC, FASN, STOM, GBE1, ATP1A1, HSPA5, MAN1A1, MYO1B, KIAA0930, MANBA, SSB, TSR1, FGFR1, GMPPB, PRDX2, REXO2, GMPS, NPEPPS, APLP2, AGAP3, STIP1, RCN3, TIMP2, NASP, DPYSL3, CORO1B, RPL4, NCSTN, NOP14, VIM, GRN, TMEM259, LUM, PSMB1, STIM2, HNRNPM, ESYT1, EEF1D, ACTA2, NT5E, PLAU, SEC23A, THUMPD1, CYFIP2, HGF, DNAJB11, HNRNPC, G6PD, CDH13, EIF3I, IQGAP2, ACTR1A, ACSL4, HK2, ERCC6L, CCT7, PTK7, SUB1, PTX3, PLAUR, UBA6, COL6A3, HMGA1, MINK1, SERBP1, RRM2, WDR37, NHERF2, TPM4, ANXA3, PRDX6, C1S, ATP6AP1, CCT6A, PROCR, EZR, GGCT, RPL11, CST3, DNASE2, THBS2, COL6A2, IMMT, NAP1L1, SQSTM1, DDX39A, EIF3B, RPS16, SNX18, CYCS, GSTP1, CTSA, ACTG2, CTSB, SAMD4A, HSPA13, DIDO1, MTHFD2, TNFRSF1B, RPS9, NDRG1, SF3B3, AHNAK, PABPC1, NUP85, TRRAP, PCDH1, CSTB, FLNA, PFKP, CCT2, EIF2S3, TPM2, COL3A1, ITGA5, GGH, NUMB, SLC39A14, CKB, LDHB, GANAB, UGP2, LGALS3BP, GNL2, PPP2R1A, DNAJC8, PDIA4, PLAT, PLS3, VEGFC, PEA15, FGF7, PC, HTRA1, LAMP1, NGF, GNAI2, CDH2, MSH2, QSOX1, HSPA8, POSTN, MVP, GNB2, YWHAH, EIF3F, TANC1, IGFBP5, SLC25A5, GNPTG, CFH, IGFBP2, HNRNPH1, PDAP1, HNRNPA3, SNRPG, RAB11A, HLA-A, FBN2, MFGE8, LMNA, RPL7, RPS3, GSTO1, GALNT5, SIL1, IL15, CD63, PRPF38A, PPT1

Column: 43587_2024_575_MOESM3_ESM.xlsx-DDR-Sen_D8-Genes
Genes (590): HNRNPAB, ANPEP, TUBB6, SNRPG, NGF, HADHA, RPL7, FDPS, MT1E, PSMA5, FLNC, PTPN13, F10, MXRA5, NUDC, KIAA1671, PTGES3, PDAP1, TXN, HSPD1, XPO1, HMGA2, FKBP9, RCN3, ATIC, TKT, DHFR, PPP1CC, HNRNPH1, MAN2B2, MMP3, CST1, GPX1, EIF4G2, RICTOR, COL4A2, FYN, NCSTN, AP2A1, PAM, TUFM, CTTNBP2NL, CYCS, THBS1, DDB1, GREM2, RPL10, ACO2, EFNB1, FBLN1, MSN, IGFBP2, RPL4, F3, CCT2, RPS9, DUT, BMS1, EIF3I, TYMS, ASPH, SSB, RPS8, DDX39A, HNRNPA2B1, GSTP1, SPIN1, APOD, HTRA1, COL5A1, FLNB, HNRNPK, NUP93, RPS2, TMEM259, PRKAR2A, CCT4, RRP7A, PRCP, GLRX3, COL6A1, NID1, CAMK2B, OS9, CDS2, SOD2, PSMA7, APP, RPS6, RPS16, GPI, PDCD5, TRHDE, NPC2, PRPF38A, LAP3, LMNA, PLXNB2, CTHRC1, UCHL1, MAN2B1, HSPA5, EFEMP2, EZR, GSPT1, PEA15, FUS, UBA52, API5, CTSC, RANBP1, MVD, CUTA, PXDN, COL4A1, ACOT9, STIP1, SPOCK1, RAD23B, BCL2L13, DOCK11, PLOD3, SUCLA2, DYNC1LI2, MINK1, PC, PRKAR1A, ACTR3, COL6A2, NME1, VASP, MAPRE1, LAMB1, ICAM5, CDH2, IPO9, QPRT, MANF, LMNB1, PTBP1, MT2A, LAMB2, PSMA3, CSF1, ACOT7, MYH9, CDC34, TGFB1, QSOX1, HDGF, TPM1, PSMC6, NOMO3, PDLIM7, TUBA1A, TUBA1B, ACTR2, SLC33A1, SERPINH1, LARP7, MATR3, PSME2, PPP1CA, MACF1, LTA4H, IPO5, THY1, IGF2R, LRRC59, DOCK10, RPS27A, ATP6AP1, HSP90B1, CTSA, CCL2, RBM3, LRBA, CD44, HNRNPU, PYGB, PLEC, CFH, DSP, HNRNPM, SERBP1, TOR1AIP1, PLAU, ITGA5, PFN1, AKR1A1, IGFBP3, SERPING1, SUMF2, TNC, PSMD2, RRM2, VTN, NOMO2, PA2G4, PRPF19, KRT17, NOMO1, FLNA, CSTB, PPIP5K2, UGP2, KATNAL2, COG1, TAGLN2, S100A10, RACGAP1, PTMS, CPQ, SET, COL6A3, PCBP2, ATRN, RB1, COL12A1, ATOX1, ANP32B, VIM, DPP7, RBMX, VEGFC, GAS6, PON2, CD63, DPYSL2, ICAM1, CDK1, PRPS2, PHPT1, TOMM34, DNASE2, MMP14, VPS39, SFPQ, S100A16, RAB1A, MAT2A, G3BP1, PFKP, MYL12B, LOXL2, PCNA, SDC2, PCOLCE, GM2A, RPL11, HNRNPA3, CSPG4, ERCC6L, CD109, PROCR, FABP5, AEBP1, NRG1, A2M, MMP2, HNRNPD, UBE2N, SEC23A, C1S, NAA25, MYH10, PRMT1, CTSB, SETD3, FBN2, CORO1B, NAGLU, DNAJB11, TFG, ALYREF, C3, EPB41L2, WDR37, LASP1, WDR1, SEC22B, HEXA, BSG, CSRP2, GDF15, UTRN, TSPAN9, RPLP0, LTBP2, PARVA, NEDD1, FKBP10, PAFAH2, EIF5AL1, DDAH1, SERPINB2, PDIA4, SMTN, RAB33B, TPM3, KHSRP, NSF, RDX, ACTB, SRRT, PPIB, UBE2V2, ITGAV, HMGB3, SIL1, HSPE1, CCT6A, KITLG, GSN, EPB41L3, RPSA, FAS, SLC39A14, MYDGF, HNRNPH3, ITM2B, NAP1L1, RPL36A, NASP, HNRNPDL, RPL12, SH3GL1, RCN1, RNH1, MLLT1, VAT1, C1R, TXNRD1, PLS3, CD59, VAMP3, G6PD, IGFBP7, PLAT, NCF2, ARPC5, AHNAK, CD81, GMPS, GNPTG, CLUH, FBLN5, PHGDH, HMGB1, HMGN2, SYNCRIP, BGN, RUVBL2, NEO1, SYNPO, HSPA13, RAN, ECD, SMS, NUCB2, LGALS3BP, DBI, SMPD1, MFGE8, MARCKSL1, DARS2, APLP2, RAB5B, HNRNPA1, COL11A1, GNAI2, LMNB2, LUM, SHCBP1, TPI1, PPT1, SUMO2, RALA, MRTO4, MAP4K4, PSMC1, DPYSL3, GDI1, FBN1, UBE2D3, PPP2R1A, PRNP, PLOD1, TWF2, NNMT, COLGALT1, ZNG1A, LAMP1, PRDX5, CBX3, FABP3, PRDX2, LTBP1, EXT2, HK2, LMAN1, BTD, PRDX6, C7, GOLM1, TNFRSF10C, FGFR3, SAMD4A, NDRG1, STOM, ARHGEF12, ACTG1, MMP10, PPAT, BCAT1, NPM1, SQSTM1, CDH13, CDH6, RHOC, MSH2, HMGA1, ACTG2, SPTAN1, DAG1, RRM2B, PDIA6, NRP1, EMILIN1, TRRAP, IRS2, HEXB, NUP155, UGDH, P4HA1, ITGA2, LAMA4, AIMP1, ENO2, SNX18, CBR1, NR3C1, GSTO1, RAB11A, STMN1, FBXL18, CALR, UBA6, UPF2, CYFIP2, PVR, IL6ST, CFL1, RPS7, SLK, PDLIM5, CNN3, BAX, RUVBL1, FASN, CFL2, RAP1B, FN1, FRYL, IL6, CSE1L, NUCLEOLIN, GAA, KIF5B, RAB38, FERMT2, GTF2F2, JUP, RPL14, GNS, EIF4A2, COMT, PSMB3, PEBP1, IGFBP4, PRDX4, ATP6AP2, TUBA1C, TFPI2, RPL10A, NHERF2, DPP4, MANBA, COL15A1, TGFBI, SNRNP200, EIF2S1, SLC25A5, TPP1, TNFRSF1B, SF3B3, YBX1, CST3, ILF3, ENO1, COL5A2, PDLIM1, EIF4EBP1, HNRNPC, CTSD, ZNG1E, FBL, CD99, RBM7, LMAN2, UBB, NCOA5, RPE, GALNT5, SEC13, HSPA9, SERPINE1, TCP1, SPARC, SSBP1, CORO1C, ALDH1L2, OPTN, COL1A1, PSMB2, GGH, FUBP1, PLAUR, LSM3, NT5E, HSP90AB1, SLC1A5, TIMP1, NEFL, FHL2, YWHAH, CCT5, YWHAZ, GRN, STC2, EIF6, GNL2, TPM4, KIAA0930, LDHB, CNN2, CYB5R3, COL18A1, MTHFD2, PSAP, URB1, ZNF207, PAICS, PPP1R14B, CTPS1, NACA, ELAVL1, HSPA2, RPS3, PNP, TIMP2, LIMA1, THBS2, C4A, S100A6, EFEMP1, ITPR1, AKR1C1, NUP85, RPL5, SDF4, TBCA, TTYH3, RPL23, CXCL12, STAT1, LRP8, PRSS23, TANC1, TUBB4B, SLC3A2, RAB6A, NUCB1, SERPINF1, S100A4, PSMA4, KPNB1, IFI35, PHC2, POSTN

Column: 43587_2024_575_MOESM3_ESM.xlsx-DDR-Sen_D16-Genes
Genes (704): RPL10A, CLTC, RPL13, EMILIN1, RPL18A, PSMC6, BMS1, NPM1, RPL13A, GSTP1, NHERF2, CAPN2, SART1, TRHDE, PON2, S100A16, GAPDH, FKBP4, SLC1A5, CALR, LMNB2, CLU, SSB, CDH6, SLK, MFAP4, ZNG1E, LAMP1, NCOA5, FUBP1, LMNB1, G6PD, NME1, SMPD1, PCDH1, RPL24, RPL8, P4HB, MATR3, IMPDH2, COL4A1, AKR1C3, SRRT, CSPG4, SEC13, TKT, NEFL, PARK7, RHOA, COLGALT1, C4A, DAG1, KRT17, CD81, YWHAZ, UBA6, LDHB, RDX, RPL10, TPT1, PEA15, SND1, GANAB, MANF, DCN, RPL27A, CFL1, LGALS3BP, COMP, NRP1, AK2, ACLY, KHSRP, RPS16, RPL14, KITLG, SNRNP200, UGDH, IQGAP2, SUMO2, AIMP1, SDC2, NOMO2, VBP1, TAGLN, GNAI2, COL6A2, HSPA5, PLOD1, RAB5B, ATP6AP2, CTSD, MAN2B2, PHC2, HNRNPU, ANPEP, PDCD5, SERPINF1, PSMA7, CDS2, PSMB6, GDI2, IGFBP7, RAB6A, CFL2, CAMK2B, HNRNPA3, ACTG1, SMARCA4, RRM2, KIAA0930, CYCS, PLS3, AHNAK, FLNA, PSMA3, ANXA2, COL6A1, RPS8, CAP1, S100A6, GNL2, RBM7, ECD, RALA, HSP90AA1, YWHAH, TFPI2, GPLD1, MAPRE1, RPL34, RPL11, COL4A2, PSMB3, ALYREF, EIF3B, PDIA6, HSPA8, PRKAR1A, RPL30, LUM, COL12A1, CRMP1, ITGA2, SEPTIN11, MSH2, PAM, PRSS23, IGF2R, RAB15, ANXA11, IGFBP2, NT5E, HNRNPH3, BCL2L13, CD109, TBXAS1, ERCC6L, PSMD6, HTRA1, PCBP1, RPLP1, EXT2, ILK, TPM3, TUBA1B, FAH, FASN, MAN1A1, CLIC4, RPS27A, EIF3I, SYNCRIP, HSPA13, PLXNB2, DOCK10, ACTN1, API5, DPYSL2, IDH3B, RPS29, IQGAP1, PSMB1, TXN, TNFRSF1B, SOD3, GAS6, PTMS, MAP1B, NONO, POSTN, FBN2, IL6, BGN, FLNC, THY1, CLUH, RCN1, HMGB3, HNRNPM, PLOD2, APLP2, USF2, ATRN, PRDX2, PLAT, RPS14, LMAN2, VCL, EHD1, CCT4, SERPINE1, TCP1, RPS26, LIMA1, CCL2, COL6A3, ACTR2, HEXA, BLZF1, NUCLEOLIN, PSMB2, SERPINE2, PRPF19, STIP1, AEBP1, SPTAN1, HSPG2, SMTN, RPS4X, PSMC2, DDB1, MANBA, GAA, HSP90AB1, CCT8, NEO1, VAT1, ELAVL1, EIF5AL1, LASP1, ATOX1, PSMA5, THBS1, AKR1C1, RPS5, EPB41L3, DARS2, KIF1A, SEC22B, OS9, TOP1, KATNAL2, RPL7, THUMPD1, CYFIP2, NUCB2, PDLIM5, ZNF207, MYH9, S100A10, MAT2A, SYNPO, ITGA5, HDGF, EFEMP2, CAPG, MMP2, TNFRSF10C, PSME2, COL3A1, HKDC1, NACA, ACAT2, YBX1, TBCA, GGH, SERPING1, COL11A1, MAP2, DNAJB11, GNPTG, COL7A1, NUP85, URB1, PPIH, ITGB3, RANBP1, RBM3, RCN3, S100A4, OPTN, PSMB7, C5, MLLT1, CCT2, DDX39A, VPS39, EFEMP1, MYH14, PVR, VAMP3, NASP, MTHFD2, UPF2, FLNB, GTF2F2, RPL23A, SH3BGRL3, PRNP, ITM2B, NAGLU, PABPC1, VCAN, TPI1, GPI, UCHL1, ACOT9, DOCK11, LTBP2, EIF2S3, DBI, FYN, RPL6, GDF15, GNA12, RUVBL1, EFNB1, FSCN1, CCT7, CFH, TIMP1, ACTB, CD63, SMS, PCOLCE, TGFBI, VEGFA, CAPZA1, MVD, RPL4, CLASP2, WDR1, PDLIM7, SPIN1, HSPA4, QPRT, PPIB, IMMT, PSMC1, IPO5, SLC39A14, ESYT1, RPL23, LAMA4, CSE1L, PFN1, SSBP1, MTMR3, PPP1R14B, LARP7, RICTOR, EIF3A, MAN2B1, UBE2D3, EIF3D, HINT1, PLOD3, PTGES3, NOP14, RPS12, PHPT1, HSPA2, FABP5, STOM, RPLP0, ALDH1A1, PCNA, RBMX, TNFRSF1A, PPP1CC, HSPE1, PTPRK, STAT1, RPL31, MRTO4, PRDX4, CTSC, RPS13, PHGDH, MINPP1, HLA-C, STMN1, FRYL, ATIC, CDK1, RPSA, RPL19, NID1, FGF7, PCBP2, ANP32B, PLAUR, ARPC2, PA2G4, PPIP5K2, RPS6, HNRNPDL, PPT1, NES, RPS21, PDAP1, PHB1, GSN, RPL5, NUCB1, RPL27, BAX, RAP1B, SRP72, RPL35, PLAU, DNASE2, CAPZB, ITPR1, APOE, RPS9, GOLGB1, GLO1, RAN, VTA1, TWF1, CTSB, DSP, C1S, DPYSL3, SH3GL1, IGFBP6, RCN2, SIL1, TTYH3, KPNB1, PPIA, GALNT5, DUT, CAMK2D, RRP7A, GSPT1, PRMT1, LRRC59, ECM1, UBE2N, MYO1B, MT2A, PRCP, TRRAP, CCL13, LAMA1, HRAS, COMT, GM2A, NR3C1, LMNA, SF3B3, RPS27, UBB, GMPS, DOCK8, VASP, HSP90B1, TOMM34, F10, SNRPG, HSPA9, APP, CORO1C, LAMC1, GNB2, CPQ, LRP8, DPP7, GNS, UQCRB, FERMT2, VEGFC, HMGB1, A2M, ARHGEF12, RRM2B, NUP155, ARCN1, IPO9, PLEC, RB1, RPS7, NUP93, RPE, JUP, KIAA1671, PRPS2, HNRNPA2B1, TGFB1, EIF4G1, XPO1, SOD2, SLC25A5, HNRNPA1, RPS2, ALDH1B1, COL1A1, EZR, HBD, CST4, ICAM5, IGFBP5, SLC25A6, TANC1, NCSTN, BASP1, TOR1AIP1, DHFR, TMEM259, HMGA2, SDF4, NGF, PFKP, PDIA3, CCT3, CBX3, CDH2, ARPC5, SHCBP1, C3, COTL1, ATP6AP1, CTHRC1, ARPC1A, HNRNPD, DYNC1LI2, NANS, SET, CST1, NEDD1, AKAP12, CST3, LAMB1, CLEC3B, RUVBL2, RBBP4, GPX1, CDV3, ACTG2, PNP, IGFBP4, GSTO1, EIF2S1, CTSA, SLC2A1, VTN, YEATS4, LAMB2, GMPPB, COL5A1, APOD, CDC34, MYH10, PDIA4, EPB41L2, LOXL2, CCT5, TRAP1, NDRG1, BTD, HNRNPH1, MACF1, GLUD1, PFDN2, NAA25, MYL9, TSR1, TYMS, HSPD1, TSPAN9, MAP4K4, EIF4G2, DNAJC8, PTBP1, GRN, SNX18, HNRNPC, SUMO3, RPL36, NSF, SEPTIN9, STC2, CCT6A, KIF5B, PAFAH1B3, RPL21, LGALS1, EIF4A2, TPM4, HEXB, SERBP1, PSMD2, MINK1, CAB39, TAGLN2, BCAT1, RPL12, LAP3, PDCD6IP, PXDN, RACGAP1, FUS, VIM, LRBA, SERPINH1, RPL18, NNMT, SQSTM1, RPS3, ITIH2, BSG, COL15A1, NUDC, PRKAR2A, PPP1CA, FAS, DDX1, NPC2, ARPC4, PAICS, CD44, MFGE8, PDLIM1, RPS11, COL14A1, LTBP1, FBLN1, PEBP1, CNN2, IRS2, TUBB4B, UBE2V2, PRDX6, ILF3, TLN1, TNC, GGCT, GLRX3, NAP1L1, TCAF1, COL18A1, PPAT, B2M, RPL17, CTPS1, HMGN2, SUCLA2, CYB5R3, LSM3, C7, MOXD1, UGP2, DPP4, SEC23A, TUBA1C, PRDX5, CSRP1, PRDX3, ACTR3, PSMA4, ATP2A3, RAB38, RAB33B, MYL6, HNRNPAB, UTRN, TPP1, FBN1, VCP, IMPA1, THBS2, PRPF38A, CBR1, EIF4EBP1, G3BP1, HNRNPK, SFPQ, NRG1, EIF3F, PSAP, MT1E, TUBB6, ISOC1, TPBG, FABP3, PSMC5, RPS3A, QSOX1, ENO1, ARHGDIA, MSN

Column: 43587_2024_575_MOESM3_ESM.xlsx-Ca2_-Sen_D0-Genes
Genes (773): MAPRE1, ATRN, NOP14, NCSTN, RPS8, GMPPB, IARS2, CKAP4, SEPTIN7, EFNB1, CPNE1, TPM4, RPS27L, SH3BP4, HMGB3, ADH5, PLAT, CASP12, GALNT2, DSTN, ARHGDIA, S100A4, HINT1, UBA1, ACO1, P4HA2, LAMP2, YBX1, LAMA1, FRYL, CSE1L, ZNG1E, LMNB2, PLOD1, RALA, ARPC3, MAMDC2, PRSS23, CTSL, CSTF2T, NASP, NPM1, PSMA3, RBM3, RPL18A, FGFR4, CTPS1, CROCC, LMAN2, LCK, PON2, GSPT1, TPM2, PAICS, HNRNPH3, KIF5B, NUCB1, CUTA, TUBB3, PTGES2, PPP1R14B, FGFR1, EGF, HNRNPA1, FAM3C, PXDN, DOCK8, AIP, ACO2, S100A10, MAN2B2, CTSC, ANPEP, TRHDE, DCN, CTSB, DUT, RPL6, GAPDH, NEO1, DPYSL2, ETF1, COL11A1, VEGFA, PGLS, SDAD1, AKR1C1, PIGK, NEK1, RPL12, NUFIP2, B2M, NCF2, STC2, DYNC1H1, DNAJB11, ACTG2, PPIP5K2, RPL10A, ITGA3, COL1A2, RAB5A, MYDGF, NUCLEOLIN, PSMD2, KRT10, GALNT5, ACSL4, SDCBP, DDAH1, CKB, RPL36A, LAMA4, AURKAIP1, CAPNS1, AGAP3, EIF6, SDC4, YEATS4, MOB1B, ACTN1, SLC2A1, VWA8, THBS2, DPP7, AAMDC, RAB2A, FSCN1, CAPG, TPM1, KITLG, PRNP, APLP2, RPL7, COL6A1, HSP90B1, TXNDC17, RCN1, LYN, VASP, NUTF2, CORO1B, RAB2B, SPTBN1, CBR3, RPS19, UGP2, PLIN3, PRDX3, SF3B3, OAF, IGFBP3, HNRNPAB, PRDX5, EHD2, NRG1, RRM2B, SNX18, SF3B1, UBE2D2, RB1, IPO9, IGFBP6, DPP4, KANK2, TNFRSF10C, ENO2, ACBD3, RUVBL2, CDV3, RPL34, SRRT, TBC1D7, IFI35, ANXA1, EIF5A2, CAPZA2, SFPQ, HNRNPH1, FASN, DOCK9, DARS2, RPL22, SLC1A5, LIMA1, COL5A1, ITIH3, GGCT, CSRP1, DENND4A, IMMT, IGF2R, CDK16, DDX19A, HNRNPC, USP5, STMN1, MRPS5, HDGF, MAP4K4, MXRA8, PSMB1, VCP, ACTR2, HEXB, RAB1A, JUP, PRKCSH, UBE2D3, DHFR, SEC23A, COL4A2, RPL18, RBMX, PVR, ESPN, SHCBP1, RPS11, PTGS1, FUCA2, GREM2, SNX9, ALDOA, PRPF38A, EHHADH, ITM2B, HNRNPA3, TPP1, FUS, PPT1, FYN, TANC1, SLC25A5, PCCA, AKR1B1, EIF4G2, FTSJ3, SOD2, CDH6, ARCN1, HK2, EFEMP1, TXLNA, RAB15, RAD23B, PARK7, RPL15, EIF3D, EIF4G1, MYH9, P4HB, RBMS2, MRTO4, ZNF207, GAA, GNAI2, LMNB1, CCL26, CALM1, PLS3, PDZK1, FKBP14, SMARCA4, KIF1B, F3, PRPS2, TNFRSF1B, ATP1A1, PLOD3, SOD1, TBC1D4, ALDH1L2, HRAS, CHD4, TRIM4, NANS, MAT2A, SRI, FKBP4, SERBP1, EIF3F, PSMA5, PTK7, LGALS1, BLZF1, ARHGEF12, PPP6C, PLEKHA7, COPS8, GOLGA1, CAPZA1, CDC34, HMGN2, CDC37, YES1, PFDN1, GLRX, VAMP3, CORO1C, TBCB, MAN1A1, APEH, PKM, MAP1B, COL4A3, TALDO1, GANAB, SMS, ICAM1, KIF5A, XPO1, COLGALT1, CDK20, MAP2K1, EMILIN1, XPNPEP3, ITPR1, NT5E, CTHRC1, RPL21, SPTAN1, DBN1, PPA1, ATP2B4, CAMK2D, RPS16, NID1, TPM3, TFG, CXCL12, SMPD1, MT1E, NUDT5, G6PD, TIMP2, LRP8, PDAP1, THY1, EIF3A, ATP6V1B2, RALBP1, CFL1, IQGAP2, ACOT9, AKR1C3, IMPA1, LTBP2, ST13, MFGE8, PAFAH1B2, FBLN2, FKBP9, DPYSL3, PLOD2, RPL10, DBI, RACGAP1, EIF2S3, QPRT, CCL2, PPIB, GTF2F2, GPI, EIF5AL1, CTNNA1, AAAS, CLIC6, STRBP, MLLT1, SYNPO, DAG1, EGFR, ACTG1, RHOC, ADD1, UBE2N, SYNCRIP, UPF2, COPB1, CFL2, HNRNPDL, NUMB, RPLP0, GRPEL1, MSH2, PRDX1, FN1, TAGLN2, IL15, APOD, EHD1, ETHE1, SERPINE1, SDC2, SUB1, HGF, PSME2, HSP90AA1, ACTR3, HKDC1, CD109, HMGA1, IGFBP4, FERMT2, HSPH1, TSR1, CCT7, COMT, COG1, MXRA5, HSPE1, RANBP1, DIDO1, RAB7A, DNAJA2, ACTA2, LOX, SLC3A2, NME1, SLC33A1, DOCK11, EIF2S1, ARPC2, RAB11B, MANF, TRAP1, PDLIM7, COL3A1, COPG1, RCN2, ACTR1B, ALDH1B1, AHCY, RPLP2, HSPB1, TUBB6, AK2, PYGB, PSAP, MT2A, SERPINH1, PAM, RRBP1, SAMD4A, G3BP1, PRDX6, PHGDH, LSM3, SPARC, ANXA3, S100A16, SEPTIN2, PIN1, IDH1, COL6A3, SLC39A14, MYL12A, RPL35, FHOD1, PSMC2, MOXD1, TNC, DDX1, SUMF2, TNPO1, PGD, COPB2, TMEM259, EIF4EBP1, DYNC1I2, HK1, PA2G4, FBN2, PDCD5, RPL36, NUP85, EPM2AIP1, FSTL1, CAND2, SPIN1, CSF1, PCNA, CD248, ABR, SNRNP200, PDLIM1, SERPINE2, WDR37, GNA13, LACTB, TYMS, ADAM10, GRIP1, IRF5, NUCB2, COL18A1, NONO, TXNL1, BASP1, IRS2, VCL, ZNF706, PUM2, BCL2L13, PHC2, PTGS2, MATR3, EEF1A1, PEA15, CAND1, FLNA, MYL9, PAFAH1B1, TRRAP, RAD23A, HBD, PDIA3, CHMP4B, COL4A1, PAFAH2, EPB41L2, HEXA, USP14, MAP4, HNRNPD, TWF2, RAB10, SCRN1, EIF4A2, BAG3, OPTN, VAT1, CCT5, PC, CDH2, NR3C1, HSPA4L, APP, TOMM34, MMP14, RPL23, FHL2, DPYS, PCBP2, LGALS3BP, GLO1, EHBP1, COL1A1, PFKP, PTGR1, NES, MAP3K9, PDIA4, EXOC1, HSPD1, MOB1A, PPP1CA, EXT2, TKT, TNFRSF11B, PANK2, ARHGEF18, FBLN1, TUBA1A, FGF7, ERCC6L, MYH10, CTSD, ESD, STIP1, HSPA8, CDK1, DBNL, SUMO3, UBR4, RPS2, RAN, MDH2, KPNA1, CDA, ACLY, RICTOR, RRM2, ITGA5, LAP3, IPO5, EIF3I, ALYREF, SMTN, STAT1, GDF15, PEBP1, KATNAL2, AP2A1, VCAN, CPOX, CD44, RPL4, HSPA4, LTA4H, FUBP1, MINK1, NNMT, GRN, FKBP10, QPCT, PRCP, TPD52L2, NRP1, TBXAS1, HSD17B4, EFEMP2, CTTNBP2NL, PRPF19, SERPINB2, STOM, HSPA13, TFRC, CNOT12, SEPTIN9, PTGES, LARP7, TTYH3, RPS28, ATIC, SETD3, COL14A1, RNPS1, MASP1, FBLN5, SIL1, BSG, COL15A1, NAGLU, ESYT1, UGDH, CNN3, RTCB, ICAM5, PRKAG2, PLAUR, HSPA2, POSTN, DDX39A, MTHFD2, PGAM1, CDH13, HMGA2, GMFB, MORC3, PAIP1, LTBP1, COQ6, AHSA1, KPNB1, ACTB, TSPAN9, RUVBL1, FABP5, PSMC5, NOMO3, PRMT1, PTMS, VIM, LMNA, C5, LAMP1, PRKAR2A, PDIA6, UCHL1, RAP1A, UQCRB, DST, URB1, LGALS3, SEPTIN11, TUBB2B, COL7A1, LRBA, VILL, NDRG1, CCT4, ACOT7, LUM, GPC1, SUCLA2, PCMT1, MFAP4, CSNK1A1, PTPN13, ITGB1, FBN1, ANXA2, SERPINF1, CSTB, NOMO2, CYCS, NGF, FDPS, PPP1CC, MMP13, ARPC5, RPLP1, NID2, PPIH, TCAF1, CPTP, ANP32B, TAGLN, EIF4H, SSBP1, LRRC47, FBXL18, UFM1, TXLNG, GM2A, PFN2, LOXL2, LRRC59, ASPH, PTBP1, PIGF, FAH, CMPK1, CCT6A, HSPG2, LAMB1, CSPG4, KIAA0930, ANXA6, HUWE1, PSMA4, MDH1, PLAU, SORD, CLEC11A, RSF1, GAS6, CLEC3B, TUBA1B, COTL1, CLTA, CLASP2, GSTO1, PRELP, PTX3, PPP2R1A, VEGFC, RPL5, GOLGB1, GOLM1, MVP, ARPC4, TPT1, MAPK14, IMPDH2, CDS2, PARVA, HSPA5, TUBA1C, MANBA, CD151, UTRN, DCTN2, HMGB1, PPID, LAMC1, TXNRD1, PDLIM4, CALR, NPEPPS, TBCA, SND1

Column: 43587_2024_575_MOESM3_ESM.xlsx-Ca2_-Sen_D1-Genes
Genes (469): PTGES2, CORO1B, HLA-A, FDPS, ATP1A1, PXDN, LOX, IDH1, NT5E, PDZK1, FLNB, EEF1A1, TIMP1, STC2, SDC4, PPP1R14B, AGRN, COL14A1, MT1X, NACA, PFN1, EIF3A, DCN, CMPK1, OSTF1, LTBP2, RBBP4, VAT1, SMTN, GALNT2, STC1, GOLM1, AHNAK, GLRX, NCF2, CD44, CD248, RPS3, HNRNPH3, CDH6, NID2, CDV3, OTUB1, CC2D1B, MFGE8, UBR4, JUP, CCL2, NID1, ITM2B, FUBP1, TXNDC17, PTGES, GMPPB, GNS, MSH2, PRKAG2, SHCBP1, AEBP1, EIF3I, SEC13, PVR, PROCR, ACTR1B, TGFBI, EREG, SERPINF1, HSPB1, TPM1, VCP, HBD, CTSB, AREG, PGM1, RPL10A, IGFBP4, MT2A, HNRNPU, DYNC1LI2, CLTC, PSMD2, LAMB2, MOXD1, MYDGF, HRAS, NEK1, NASP, ADAM9, HSPA2, PPP1CA, HSPA13, EIF4G3, ERCC6L, HNRNPDL, TYMS, UCHL1, ALCAM, PPIP5K2, S100A11, PCDH1, LAMC2, PPP1CB, CXCL1, STIM2, ASCC3, PAFAH2, HMGN2, IGFBP6, STOM, CRIP2, EFEMP1, HMGA1, CKB, TXLNA, GGH, COL18A1, COL5A2, PNP, PPP1CC, P4HA1, TNIK, PPFIBP1, PDIA3, RRM2, SSB, MAT2A, RACGAP1, ARHGDIA, TNPO1, SERPINE2, DUT, FHL2, FLNC, PALLD, CAND2, PRSS23, DPYSL2, SEPTIN2, NGF, LAMA5, DNASE2, HK2, P4HA2, NRG1, DDAH1, MMP14, PPT1, MYL9, NOMO3, FBL, ITGB1, COL12A1, ACLY, ITGA2, SERPINB2, COL4A2, CSPG4, GAS6, KRT81, PTX3, LAMA4, RPL34, ADH5, SEPTIN11, GPI, COL11A1, PCBP2, MTPN, KRT17, THY1, EPB41L3, PLOD2, PARVA, XPO1, PTGR1, FKBP9, PABPC1, HGF, FKBP4, RABEP2, TUBA1B, HMGB3, DBN1, MMP2, TNC, PLS3, PRKAR1A, TUBA1A, SET, CDA, LAP3, THBS1, GRN, GSTO1, KITLG, RAD23B, RAD23A, VAMP3, NUP93, SFPQ, ATRN, MVD, CSRP1, CDS2, MYH10, FBN2, DPP7, RPL7, GOLGB1, S100A16, SEPTIN9, RPL12, ATIC, COMT, COL6A1, MYO1B, UBB, TWSG1, TGFB1, ILF3, DPP4, LRBA, RAB5B, ACTG2, TUFM, VGF, CSF1, CTPS1, PCOLCE, ANXA11, RPLP1, IGF2R, HMGA2, EIF4G2, TUBA1C, RCN1, MMP1, ELAVL1, NUCB1, FKBP1A, LAMB1, NUMB, PDLIM4, LAMC1, USP5, CTSC, ANPEP, LOXL2, DIDO1, POSTN, HDGF, HNRNPM, CBX3, S100A4, HSPA5, CLEC3B, GM2A, COL7A1, ARPC3, ABCC1, UQCRB, MACF1, SSBP1, GDI1, AKR1B1, MSN, GMPS, PGAM1, LTBP1, GALNT5, PSMB2, SLC39A14, PHB1, CXCL12, GOT1, ACTR3, RRM2B, RPLP0, CTHRC1, ZNF207, RPL23, NUCLEOLIN, TOMM34, SLC2A1, PSMB6, HNRNPA1, G6PD, RAB1B, NOP14, GAA, PEPD, CAMK2B, ITGA3, TPM4, SIL1, SCRN1, EGFR, CDH13, ANP32B, ALDOC, ENO3, PUM2, CTSL, ATP2A3, RPL22, EIF6, CCL26, B4GALT1, AURKAIP1, HNRNPA2B1, ENPP2, CANX, GDF15, SERBP1, EIF2S3, P4HB, C1S, ENO1, SYNCRIP, KPNB1, LAMA1, EPB41L2, FABP3, PDIA4, PLAUR, ACO1, A2M, DDX39A, TWF2, VCL, MT1G, DOCK11, MFAP4, APOD, MAP4, RBM7, HMGB1, HEXB, FUCA2, CALU, GNA12, COL6A3, HSPA8, DYNC1H1, HSP90B1, GANAB, ITGAV, RPS2, YBX1, FBLN1, MT1E, UTRN, SAMD4A, PSMB4, CXCL5, COL6A2, GPC1, QSOX1, AKAP12, QPCT, DHFR, TRHDE, FABP5, ACSL4, MXRA8, ASPH, TNFRSF1A, FGFR1, LGALS1, NNMT, ARHGEF18, COL1A2, CLIC4, MMP3, COL15A1, GSN, CD109, RRBP1, COL3A1, PRDX6, MXRA5, F10, NCOA5, CALR, IL6ST, FBLN5, COMP, YWHAH, KRT7, HSP90AB1, F3, RPL11, CORO1C, HNRNPA3, G3BP1, PDIA6, TPI1, STMN1, RPL36A, NUCB2, AIP, S100A13, EHHADH, SERPINH1, SPTBN1, SNRPD3, CDK1, PDLIM7, CAPNS1, LMNB2, PFKP, ACTC1, AKR1C1, ACAT2, HNRNPD, UPF2, AAAS, SOD2, LMNB1, PSMB7, RAB32, PTGS1, ICAM1, CDC37, TRRAP, CAMK2D, CCT3, BST1, ESYT2, HSPG2, PKM, ADAM10, ATP2B4, MDH1, IGF2, ACTA2, VCAN, COL5A1, RPL13A, GNA13, APP, PDLIM5, MAN1A1, IMPDH2, KHSRP, PRDX1, NOMO2, PLAU, SUMF2, NAP1L1, SNX18, CNN2, RRP7A, FHOD1, COPG1, DYNLL1, LTA4H, TIMP2, EFEMP2, FUS, TUBB2A, PYGB, PRSS3, VEGFC, LUM, TPT1, ANXA1, EHD1, MARCKSL1

Column: 43587_2024_575_MOESM3_ESM.xlsx-Ca2_-Sen_D2-Genes
Genes (318): DBNL, QPRT, SMTN, CD81, CSTB, COL14A1, DDX39A, TBXAS1, CDH6, RRM2, MAMDC2, HSPA5, SYNCRIP, PSME1, SERPINE1, CAPG, SRRT, UBB, PCOLCE, COL15A1, NAGLU, COMP, RRM2B, CUTA, DNASE2, HNRNPH3, RHOC, CTSD, BSG, NAP1L1, COL7A1, MDH1, USP5, CKB, ITGB3, SLC2A1, PPP2R1A, TRRAP, DUT, MXRA5, FLNA, UBR4, PDIA4, LUM, ANP32B, EIF3F, TKT, STOM, CDK1, ALDOC, VGF, ATRN, EXT2, EIF6, HMGA2, ITGA5, ANXA1, CSF1, IGFBP3, TGFBI, ACAT2, PLTP, HMGN2, ITGA3, CD248, SFPQ, MMP2, TUBA1A, ITGAV, IGF2, ABCC1, TPM1, PLAT, S100A16, A2M, DHFR, MARCKSL1, PRPF19, LAMA4, CD63, HNRNPA1, GAS6, HNRNPA3, AHCY, NUCLEOLIN, PTGS1, FUCA2, FERMT2, SSBP1, MAN2B2, PTMS, MYDGF, PHPT1, EGFR, ILF3, TUBA1B, NID1, COL5A2, COPE, PXDN, EHBP1, CDH13, GGH, AKR1C1, MYH10, MMP14, HSP90B1, SERPINH1, CDC37, NOMO1, FSTL1, RAB5B, UTRN, MXRA8, CTSC, MVP, ACOT7, PRPF38A, XPO1, FBN1, MFAP4, UBC, PTBP1, DBN1, LAMB1, HNRNPA2B1, FDPS, QPCT, UCHL1, HDGF, ECM1, DCN, PGD, SLC3A2, CTSZ, AKAP12, FABP3, STAT1, DOCK10, CORO1B, ACLY, PCBP2, ATOX1, HADHA, HMGB3, NNMT, MATR3, MMP19, PALLD, HRAS, STMN1, LMAN2, PAICS, COL18A1, HMGA1, ACO2, PYGB, LRBA, SIL1, COL6A2, CDH2, HNRNPU, RBMX, SHCBP1, MTHFD2, OS9, FBLN1, AHNAK, CC2D1B, LAMA1, SUMF2, CTPS1, HSPH1, HNRNPM, HMGB1, LASP1, COL4A1, APP, P4HA1, IDH1, ENO1, MOXD1, CD59, MANF, SDF4, SH3BGRL, PRDX2, SH3BGRL3, APEH, COL5A1, SMS, HNRNPC, PDLIM1, FGFR1, VAMP3, KHSRP, CAPNS1, GPC1, PRDX6, RANBP1, BST1, SNRPG, SERPINB2, ANXA2, TPM4, GDI1, GDF15, CYFIP2, EFEMP1, IPO9, GRN, PPP1CC, TNFRSF1A, CBX3, HSPA2, CSRP2, ERCC6L, PSMA3, TBCB, LMNB1, NPM1, VAT1, MYO1B, COL4A2, KANK2, TUBB2A, COL6A3, RACGAP1, MMP10, NRG1, SDC4, CCL2, SLC39A14, CXCL1, EPB41L3, CYB5R3, FAH, PAFAH2, UGDH, FBN2, JUP, RRBP1, HSPD1, PSMA4, FKBP1A, PHGDH, ACTA2, IL6, FUBP1, TXN, NCSTN, MVD, HSP90AA1, IMPDH2, SNRPD3, HNRNPAB, ZNF207, GMPS, PRCP, TTYH3, GM2A, THBS1, TXNRD1, PRDX5, NEDD8, LTA4H, LMNB2, COMT, GSN, MACF1, SMPD1, P4HA2, S100A4, NASP, KITLG, ITM2B, LOXL2, PFKP, ATP6AP1, RCN2, GNAI2, TYMS, PFN1, RPL11, TIMP1, IL6ST, RBM7, HBD, CSPG4, COL12A1, AKR1B1, FUS, PIN1, SPIN1, IGFBP6, PRPS2, SERPINF1, CYFIP1, COTL1, LGALS3BP, ICAM1, FBXL18, CLTC, CXCL12, SLC1A5, BAX, S100A11, HNRNPD, LOX, SET, NSF, PCCA, GPX1, ACTR1A, THBS2, MAP2, CRIP2, NID2
